Paper: PMC10950754
Gene lists read by software from the paper's tables and supplementary files (Rummagene). Names were converted to human gene symbols, whatever the organism studied; row order is not kept.

Column: mmc2.csv--Unnamed_0
Genes (478): NPM3, OLFM4, MYL6, UBALD2, NOP56, CORO1A, RPL10A, TAGAP, PSMA3, MAF1, KLHDC3, IFIT2, NBDY, TOP2B, BLMH, HBA2, CCT3, NAGK, MT-ND3, HOXA7, PTMA, EIF4A2, ATP6V0C, CD5, CEBPA, KIT, AKR1C3, SLC38A5, DCTPP1, G0S2, SETD3, PSMC6, LSM2, SPDYC, CALR, RPL13A, LDHA, EEF1A1, CD69, NR4A2, PTGER4, TNFRSF1A, MED30, SLC25A39, FAXDC2, RPL37, PFDN2, PIP4K2A, HAGH, PRRC2A, GRAP2, HOXA10, OR2W3, IGLL1, WBP2, PYCR2, ERLIN1, MRPS35, ANP32B, IRF1, HBQ1, DDX17, PMAIP1, ZFP36L2, ATP6V0B, NOG, HBA1, SELENBP1, DNAJA1, SMIM30, RPL9, CXCR1, CXCR2, NUP210, CDKN2D, AQP1, NR4A1, ELOB, BRD4, MOB2, GAPT, RPL29, CMTM5, SPINK2, BTBD2, VPS72, SELENOK, HP, YIPF3, ISG15, TBC1D10B, JAML, RP2, SDSL, EIF2S3, ABTB1, GFUS, TSPAN5, MRPS10, MAL, GPX7, RPS25, HOXA9, KEL, CPNE5, DPP7, BBOF1, ABHD12, PPDPF, STX4, MRPS26, VAMP5, GUK1, SLC25A6, RSAD2, GAS2L1, RASD1, NSUN2, IFITM3, NUP54, MIF, ALAS2, RFX1, OLA1, HSD17B12, CD48, H2AZ1, OST4, PRCC, IREB2, RPL5, CHST13, APPL1, COPS5, RPLP0, EEF1G, PGLYRP1, BLOC1S1, RPL24, RUNDC3A, USP12, TPGS2, FKBP8, SAMM50, FOSB, PSMB9, FSCN1, TATDN1, PVALB, CCT2, SPNS2, TESC, IL18, FPR1, GRINA, ELOF1, SARNP, FNTA, HCAR3, MIMS2, CKS2, SBDS, CPTP, EMG1, LYL1, ITGB3, CARD9, RCN2, PCNA, CLEC11A, RPL6, MRPL1, XBP1, CAT, CNPPD1, SAT1, TP53I13, UTP18, PF4, CLU, PF4V1, PMPCA, CD3D, CLNS1A, H2BC11, FARSA, ATP5MC2, RPL14, GABARAP, SLC44A2, H1-10, ATP5F1C, MT-ND2, FIS1, CUL4A, SOX4, AP2S1, BCL2L1, VTI1B, EPDR1, SNRPC, PPP2R5B, IRF9, CAMP, UBE2Q2, APOBEC3A, GLRX5, TAB1, WDR11, UBA52, DDIT4, TNFRSF14, PLXND1, RILP, RBMX, MGST2, CUTC, RUVBL2, RPL11, FBXO6, AP1B1, FOS, PCSK1N, ADIPOR1, FABP5, RING1, MMD, XK, IFI6, NDUFA8, PRKDC, PM20D2, FCGR3B, RNF10, HLA-E, EEF1B2, SMIM5, MED25, FUT4, ZNF22, COPE, MPIG6B, LTF, SF3B6, ADA, THEM5, BLVRB, HSPE1, INTS13, PPIB, RPS3A, B2M, RPL22L1, EMID1, SMYD3, LMAN1, JTB, ST6GALNAC4, UBALD1, DDX49, C9orf78, RPS19, RPL19, CD164, GLO1, PLIN2, ZFR, RAB34, SRM, SOD2, DDX50, MAT2A, KRCC1, EHD3, CHI3L1, RBM38, LGALS3, YTHDF1, RAB11B, CCZ1B, SLC25A37, MT2A, RPS5, CYSTM1, CHST14, PLA2G15, ISG20, ROGDI, MLH3, MT-ND1, C1QBP, USE1, FXR2, CEP20, GRHPR, TMEM158, CAPN15, POLR1F, SERPING1, SIAH2, SPART, EMB, MIIP, R3HDM4, PRSS57, HDLBP, ITGA5, GBP1, UFC1, MXI1, ABRACL, ALDH1A1, MT-CYB, TUBB1, TIGIT, HNRNPL, TIMCC, HDHD5, YRDC, RPL36, IFITM1, PRDX5, TPM3, SPRY2, ATP5F1E, AREG, RACK1, RPS8, HLA-F, SCAMP2, CCL5, FTL, SUMO1, RNASE2, EGR1, GALNT7, GPX1, ASCC2, CLEC1B, NIPSNAP3A, SMARCD2, SMIM1, CHPT1, TIMP1, ISOC1, MACROH2A1, MKRN1, UBXN6, QPCT, RPL17, PTPN11, RPS7, RPL35, RALA, ACTR1A, ACBD6, SQSTM1, MRPL15, IFI27, IFITM2, FLT3, LTB, TNFRSF12A, GSPT1, MT-CO2, DPM2, TCP11L2, LDHB, RBP7, HDAC10, RPS6, GMDS, EXOSC5, GOLGA8H, HSP90AB1, EAF2, HS6ST1, GPR183, OPTN, LYPLA1, C3orf80, GSTP1, GP1BB, RNF5, NDUFV2, DYSF, ALYREF, HLA-C, RPL26, SRXN1, NOC2L, LCN2, SPX, MT-CO3, MYL9, WRNIP1, TUBB2A, CD52, TMOD1, MT-ND4, HARS1, PTGS1, SERPINB1, PARP4, DMTN, COX6B1, FBXO9, CCNB1IP1, FAM216A, TOP1, PFKL, TTLL12, HPRT1, RPL18, FBXO7, NOB1, EBPL, CXCR4, MPP1, BAG1, EBP, PAGE2B, SNX4, NRGN, GNA15, DEFB1, CCT7, RHOB, PWWP2B, ITGA2B, CD34, MYL4, SOD1, TRIAP1, IMPDH2, TMEM50B, HBB, TRIM58, SLC2A6, RPS18, RPL10, ASF1B, CFAP20, RPL39, RPL27, SNCA, SHARPIN, TTC17, LMO4, PIEZO1, CEACAM3, SERF2, YPEL3, RPS24, KANSL2, B4GALT7, GP9, CDA, MT-ATP6, NPRL3, BLOC1S3, YBX3, IST1, GYPC, NPM1, EEF2, LAT, TREML1, LEF1, TNS1, ALOX12, ATP5F1D, PSMG1, PADI2, FBL, RGS10, STT3B, PDXDC1
